Paper: PMC11697299
Source: Rummagene, which extracts columns of genes from supplementary tables. Genes are given as human symbols even where the study used another organism, and not in the table's order.

Column: 41467_2024_55227_MOESM6_ESM.xlsx-492258_1_data_set_9352716_sgw5s-index; 41467_2024_55227_MOESM7_ESM.xlsx-492258_1_data_set_9352717_sgw5s-index
Genes (14): HDAC2, SKP2, MYC, AXIN1, CCND2, NCOR2, AXIN2, NOTCH1, KAT2A, RBPJ, CSNK1E, PTCH1, CUL1, HDAC11

Column: 41467_2024_55227_MOESM8_ESM.xlsx-492258_1_data_set_9352718_sgw5s-index; 41467_2024_55227_MOESM9_ESM.xlsx-492258_1_data_set_9352719_sgw5s-index
Genes (65): IFIT1, MX1, LAP3, TRAFD1, IRF1, ZBP1, IL18BP, NMI, DHX58, IL7, TAPBP, PIM1, SOCS1, IFI44, IRF7, PSMB8, IRF8, PARP14, IFIT3, PARP12, PSME1, CXCL10, ZNFX1, XAF1, NLRC5, OAS3, CMPK2, B2M, HERC6, GBP6, PSME2, UBE2L6, ADAR, IFIT2, CD74, STAT2, ICAM1, RTP4, PSMA3, IFIH1, ISG15, TAP1, BST2, IRF9, PSMB10, IFI35, STAT3, MYD88, LY6E, RNF213, RIPK2, EIF2AK2, CASP8, PSMB2, RNF31, NAMPT, SOCS3, OGFR, DDX60, PSMB9, RBCK1, EPSTI1, PSMA2, STAT1, CXCL9
